Gene lists read by software from the paper's tables and supplementary files (Rummagene). Names were converted to human gene symbols, whatever the organism studied; row order is not kept.

Genes (2055): DAZAP1, ABHD3, ZNF518A, PCBP2, ZC3H13, PARP2, NUCB2, GID8, ACTG1, BIN2, CDK13, SELENOF, ITPR1, TES, PPP2CB, LMNA, LPIN2, CD82, CIAO2B, PTK2B, PSMA3, MAPK12, TMEM131L, SUDS3, NUCKS1, RAB18, SEC62, KGD4, PPIA, CSAD, IVNS1ABP, UBL5, BIN1, YIPF4, KLRC1, RBM6, INTS7, CELF2, H2AZ1, NUDT8, RPL26, TBL1XR1, MLXIP, ZFP91, PAF1, INVS, PLEKHB2, CYLD, GNB1, IGFBP7, NFKBIZ, VDAC2, STK17B, TAF3, OST4, CD247, PDHX, LGALS1, MYL12A, YWHAZ, CAND1, RPS6KA4, RBM8A, WDPCP, NAT1, BUB3, PAK2, RAB8B, UNC13D, RBM14, ZFR, COTL1, SLC35A2, FBXL3, OAZ2, ETAA1, HYCC1, MPHOSPH9, SLC2A1, ZKSCAN1, LAMTOR1, RAB10, ARHGAP9, SIRAL2, FADS1, PHLDA1, RB1, SIRPG, EIF3K, TRIM14, PRMT1, ATG3, SENP7, AGPS, MPZL1, CHIC2, ALG5, AMPD2, LAP3, CREM, AFAP1L2, CCL4, CDC14A, COX17, TAB2, NFAT5, PLK2, KIF1C, GPATCH1, HADHA, AP3B1, NAA30, RPL35A, SGK1, LYZ, CARF, H1-10, USP5, NEDD1, FCGR2A, SLC25A43, SCFD1, PSMB8, FBXO45, SLC35A3, HSPBP1, ELK4, UBE2J2, PHF20, CPEB4, A2M, SBNO1, ATP5PD, ZNF816, CAPRIN2, TKT, GAMT, NCAPD2, HNRNPDL, OGDH, CASP10, PRKCA, HMGCS1, TSC1, NUP50, GCNT1, COMMD8, FASLG, GIT2, VEGFA, JMJD8, DECR1, RAB14, GNPTG, NCKAP1, ZNF189, NIPSNAP2, SUCO, DNAJB1, RPAP2, NPAT, ETS1, BCL2A1, ACTB, MYOF, VWF, SKIC2, UTP18, NUP62, CCDC152, PSMB3, RHOH, HACD3, SNRPB2, EIF4A2, GPR108, METTL6, AGTRAP, SRRM2, BTN3A1, KLRC4, GNL2, EWSR1, PECAM1, RPL4, LDHA, SNAPC4, CDKN2AIP, PTGS2, ANXA1, HAVCR2, TMEM131, SARAF, RFK, ZNF331, SRRD, CSF1, RASA2, DNAH14, FKBP5, UQCRQ, SLC6A6, ADCYAP1, CCDC50, MRPS7, ARHGDIB, ZNF207, JMJD1C, NDUFB9, MROH1, RAB6A, CNTRL, SIDT1, SUPT20H, IKZF5, ITFG1, UCP2, COMMD6, SPIN2B, HDAC1, GLUL, SYF2, TUFM, FABP5, LRRC57, SMC1A, SCNM1, TIPARP, OCIAD2, NFATC3, ENTPD1, ZNF133, HDGFL3, RLIM, PARP15, RPS27L, SPON2, PPIE, EAF1, BRD2, POLR1G, TOLLIP, TIMM50, FBN1, POMP, ELF3, C2CD5, BPNT1, TXNRD1, MDM4, SACM1L, CPNE1, OTUD7B, GTF2A1, INTS13, ATM, CEP120, TMEM107, RANBP9, UGP2, WNK1, RPRD1A, NDUFA11, N4BP2L1, DCAF7, BCAS2, CCL5, NAIP, GPBP1, RPL23A, PTP4A1, GNG11, PXN, IER2, DAPK2, SNX13, EXOC7, HDX, FOXP1, TIMM8B, RGS12, IL7R, NDUFB1, UBE2W, CTSS, GBP1, STRN, ATP5PO, RMDN1, LAPTM5, DDX59, PRPF39, TFAM, JAG1, TMEM86A, RAB1B, SLC19A1, ABL1, TPP1, CNOT7, MAD2L2, PDXDC1, EIF2S3, MAPK1IP1L, FAM193B, FAM133B, VRK2, S100A6, ST8SIA4, EBF2, PHYH, PSME4, COL17A1, FTO, SRP14, EVI2A, FCRLB, TRAF3IP2, SRA1, CAPN2, PSIP1, THOC7, SPN, IRAK1, TNRC6A, EEF1B2, NRGN, PUM1, ATF2, NCK1, FYB1, RNF213, IL2RG, APOL1, CD244, PRPF40A, SLC2A3, XCL2, MRPL44, UBE2N, TXN, NEMF, ARID4B, CLEC2D, MARCKS, PRKACA, UBR2, H3-3B, UCHL5, SLA2, CORO1C, EIF1AX, FGR, RTF1, USP15, CD3D, DPYD, ATP5F1A, EMB, RPS20, PSMD13, THBS2, STRBP, ARL4C, INPP4A, NMI, RAC2, ATP5MC2, UQCRFS1, RSRC1, RAD51C, PCID2, RPL29, CDR2, SSB, RASSF7, TTF2, PDCD4, MRPL32, PARP4, NUCLEOLIN, APOL4, CEP44, UQCRB, IKZF2, UBE2Q1, HP1BP3, IFITM2, EPAS1, SLFN13, TNKS, SEPTIN1, LYSMD3, YTHDF3, NAT9, ORC4, RRBP1, IFI6, FOXN3, RPS28, RPS13, UBXN2A, DEK, DHX9, CCDC126, LTB, ELAVL1, ANKRD36C, CTBS, DDX5, LEO1, CSNK1G2, ELK3, SUMO1, PLCG2, ATP5MF, ISG15, LIMD2, ADSS2, FHOD1, RPL14, TRIP11, PTPN6, CLEC2B, MTDH, TAOK3, PRNP, ZNF609, PPP2R5C, TMCO1, ATP5MC1, B4GALT1, BRWD3, MFSD8, BTBD10, FXYD5, PAPSS2, CATSPERB, CPD, EI24, ITM2C, FNBP1, PPP1R18, SLFN12, ATP5MG, RAB1A, METTL14, TBCA, MAP3K2, VPS29, COMMD5, DIAPH2, CYTIP, HSDL2, SERBP1, PTGIS, EFEMP1, CWC15, OMA1, TAF9, COL1A2, LONP2, LAMA3, CASP4, CAMK1, CIZ1, ID2, AHCYL1, TSPYL2, STAT1, STOM, ZNF335, NUP214, ZNF664, ZNF160, ZDHHC18, MPPE1, PRPF40B, EEF1A1, GBE1, THAP5, TRPV2, TRAM1, COA3, FAN1, SLC25A44, G3BP1, ATF6, PNMA1, SAMD9L, PRF1, WRN, HSP90AB1, LGALS3, MALT1, MSL1, EFR3A, BUD31, SNAPC3, RPS16, KLF6, STAB1, COX6A1, MGME1, TLE3, GMEB1, UBB, CENPH, RPL34, HSP90B1, VDAC3, SLC38A2, ATXN1, ZYX, SEPTIN6, ELMOD3, SUZ12, THY1, TAF1C, CCNG2, CELF1, NSUN4, KMT2C, INPP5D, IDO1, UBAC2, ITM2A, STAU2, HYOU1, XRCC6, RGS2, CD7, AK3, ADGRG1, KLRB1, NRDE2, MTHFD1, CHCHD7, NEU1, AHI1, WDR75, CYB5B, CCDC69, APOBEC3C, PCBP1, USP11, KLRG1, C1GALT1, BATF, SSH2, RAPGEF1, RPL37A, OXCT1, GPR171, DNAJC3, CYB5R4, MTCP1, ZNF292, ZC3H14, PPA1, S100A9, CD101, RERE, OLA1, ZFAND6, YIPF1, DNAJB4, EGR1, CD81, CYB5R3, CRTAM, TIMM17B, ZNF141, CYCS, ELOVL6, HAUS6, STXBP3, NDUFC1, ZNF426, CHD4, CAP1, CEBPZ, SPPL2A, CD99, S100A8, SMARCA2, SASS6, PPP1CA, DCAF6, EIF5, VAMP2, CARD8, UBA3, AKIRIN1, PIK3IP1, TMEM168, SEC24C, DEF6, MED14, SURF6, MOCS2, HCST, RDH13, HSPA1A, NPTN, HMGB1, IFIT2, POLK, ANXA7, JUN, SRRM1, PSPC1, CBLL1, NCOA2, HIPK1, SMYD2, CD74, CLTC, SPARC, DARS1, RPL17, C3AR1, DCAF11, CHD3, HSPA4L, DGKD, CTBP2, CCNH, USP25, UBE2B, POLR3A, UBE2G1, NPC2, TET2, MAN2A1, CLOCK, COQ10B, SPHK1, VPS37A, MAZ, KRABD5, OSM, CCL4L2, GMCL1, DGUOK, TXNDC9, ADRM1, CLASP2, ACSL3, SLC12A9, C6orf163, CYFIP2, MT-ND1, KMT2E, CTNND1, POLD3, MLH1, ZNF276, DSTN, TOR1B, MVD, PIGS, WDR41, RASSF1, ATF3, GMPPA, ITPRIPL2, RBX1, M6PR, RAB11A, GBP2, ANAPC4, SNX11, PHF21A, TNFAIP8, LIMS1, MPRIP, NR2F2, ZBTB25, MED13, ZBTB37, KLHL42, S100A10, NF1, TPM3, CYBB, SAMD9, TUBB4B, APEX1, ICE2, KIR2DL4, NFKB1, DUSP23, UBR1, COPG1, FN1, CERT1, DIMT1, TXNDC17, PRDM1, TXNDC16, EIF6, ARB2A, LIN7C, ZBTB18, ACTR2, VPS35, XAF1, CD47, TPX2, RSRP1, COPS7A, LAGE3, RNF216, MUL1, MBNL1, BSG, TNPO1, TMEM41B, RBBP7, USE1, FLII, C6orf89, GLIPR1, HELZ, AFDN, GPX1, ZZEF1, IL13RA1, ABI1, RUVBL2, UGDH, DST, SMARCB1, LYAR, EIF5B, WDR82, NRP1, SET, MCM7, CAPN1, SNRPG, NICOL1, APAF1, MSL3, PTAR1, CREBBP, KRAS, SCAPER, ZNF638, ATF6B, UBIAD1, S100A11, DUSP1, APP, MT-ND4L, MTPN, TUT7, MIDN, CTSK, MGAT2, ABI2, EIF4B, SUCLA2, TMED10, USP48, PITPNB, AUTS2, RPL32, RUNX3, KDM2A, MTSS1, FKBP15, FLI1, TPR, GMDS, EMC8, PSMC3, NOL8, IRS1, DYNC1I2, RNF181, GOLGA4, ASCC1, U2SURP, CACNA1A, KLRD1, RBL2, PDS5B, ING4, COX14, KIAA0319L, HLTF, NFKBIA, APRT, NSUN2, MORF4L2, ZCCHC8, PER2, TSPAN17, NIPBL, SGMS1, ELOB, LAMTOR4, LPIN1, GSR, ADGRG3, HSPA5, PTGER4, AHCYL2, FBXO2, ATP9B, CRKL, CREB5, DIDO1, NSD1, CD44, PLEKHA8, SLAMF7, WRNIP1, ATP6AP2, RAB3D, STAT6, OBI1, CCR1, TRMT112, CCNI, RPL22L1, APOD, CAMLG, AP1G1, TXLNA, DPP8, FCF1, BTBD9, PRKAR1A, TMEM167A, SPRTN, TCEAL8, ZMAT2, ATRX, HLA-DPA1, ARHGAP45, GAPDH, BTG1, CD164, CTDSP2, SFSWAP, FGFR1OP2, TPI1, IFITM1, PPDPF, EIF3D, GMFG, STAP1, NAB2, ZMIZ1, ZBTB1, ZFAND5, CHD9, RPL18A, PSMG2, ENTPD7, PRMT7, SRP9, PPHLN1, TERF2IP, RYK, SPG21, RAD23B, MACROH2A1, BUB1, FDFT1, ANTKMT, SCFD2, VIPAS39, ZFP36L2, WASHC3, SERINC1, PTPN4, EIF1, CYTH4, MOB4, SECISBP2, GPR180, S100A7, SLC33A1, AGAP6, CHD1, KTN1, RNF14, VCAN, COA1, QTRT2, VPS13D, USF2, IDS, ASTE1, GFM1, HNRNPA1, UBXN4, SLC25A24, GNG2, RALGAPA1, SRSF10, SNX20, RAB11FIP3, MYBBP1A, SLC37A1, THBS4, CGGBP1, ELP1, SLC5A3, KCTD10, GPR65, PPP3CA, COASY, IGF2BP3, XRCC5, EZH2, EIF3M, GPR183, IMPACT, TMEM109, SLC16A10, PLEK, HIPK3, RPL21, SUPT5H, TOGARAM2, HMGB2, PDE4DIP, FCER1G, JAK1, TOP1, AHR, PPARGC1B, SLC25A3, C19orf12, LSG1, SPPL3, RBM17, CLIC1, ELOVL3, LEPROT, CMIP, NUDT1, LEPROTL1, AZIN1, MMP1, SAMHD1, CTSA, NSUN5, CNOT2, EP300, HMGN1, MRPL19, TAF11, IQGAP1, STX3, DENR, PNRC1, KLF10, PTOV1, ARK2N, TOPORS, CDC42, METTL17, WARS1, ZFHX3, MACC1, C19orf53, DDX3X, H4C3, TAOK1, POLR3K, LAMTOR2, STK3, GPBP1L1, TMEM219, MSH2, SLTM, ACAP2, SLC7A6, SENP5, CBLB, CSF1R, MED26, PPP4R3B, CD63, HLA-A, ZNF92, DDX24, TFIP11, SURF4, CENPK, NRBP2, RHOA, USP8, COMT, TIA1, NDUFA13, CALM2, U2AF2, MRPS31, TAF7, CDKN1A, ZBTB20, RIF1, RGL4, RPS12, BHLHE40, GPR34, CAPG, GEMIN4, KRT17, GNAS, TESPA1, IKZF3, WDFY1, BST2, SRSF1, GSTP1, ZNF680, NDUFS8, TMED5, ATP6V0E1, UBQLN1, HNRNPA3, PMS1, TAX1BP1, PIM2, RFX5, DRG1, ATP6V1F, ACSL5, MAP3K5, PTPN22, KIF2A, SLC27A1, MSN, PPP2R1A, TMEM123, SEPTIN11, SERINC5, RBMX, IFNG, HOPX, RPS21, UBR7, TLE5, TUBA4A, SRP72, WAS, SERPINE1, SELENOP, NACA, INTS6, BMP2K, ISCU, WASF2, ICAM3, LPAR5, PIK3R4, LRPPRC, ZNF24, ZNF318, EIF4A3, TRA2A, PSMD11, PURB, FKBP1A, SMARCA5, PDZD8, TVP23C, EXOSC9, CPVL, PRRT3, HDAC8, SPARCL1, IFI44, CD8B, KRT13, SMCHD1, TFDP2, CCNL1, BLTP1, ITGB1, SLC25A12, STIP1, TSNAX, CCL3L1, PLXNA1, ETS2, STK26, MLLT6, CEP290, LRRC75A, RPL28, TIGIT, SNRNP200, HDLBP, ZNF646, MED28, SH3KBP1, TRA2B, ACOT13, CDC73, RPL9, ARFGAP2, CNST, MAP1LC3B, SEPTIN7, PLEKHO1, TCAF2, CLK1, PHLDB2, IFIT3, DMTF1, MT1E, SLC17A5, CBX8, ZBED11, SERPING1, RALB, NUP153, RFC2, CTSW, CD96, BICDL1, IFI27L2, NR5A2, CAPZA1, HSPD1, LINS1, ADPGK, IFITM3, ZEB1, SLC46A3, YES1, CDH11, RPS24, HVCN1, YTHDF2, SNRPA1, PSMB1, LUC7L3, PREX1, PTP4A2, PDIA6, IARS1, ACIN1, TMA7, DNAJC19, IRF3, ANKFY1, SERPINI1, BRK1, ZCCHC7, POLDIP3, ALDH3B1, SS18, IPO5, HNRNPF, ELK1, PCGF5, CUL1, SRI, CSPP1, ZMPSTE24, AGO2, EIF2B3, MYL9, NR2F1, VAMP8, CHST2, KAT6B, HS3ST1, LRCH3, ZRANB2, RPS8, CUL3, FBH1, PLXDC2, USP3, SP100, FURIN, NEK1, TSC22D3, HSP90AA1, CENPX, RPL36AL, TXNL4A, HDIP1, TUBGCP3, MKI67, ATP5ME, USP33, CALCOCO2, PARN, LRRFIP1, ZBTB10, PALD1, RPS3, SZRD1, PELO, SYTL2, ST3GAL5, PDPR, FBL, KANSL1, RRN3, CD46, VPS13B, RPS14, TMX4, WIPF1, SERF2, PSMB9, LAIR1, MXRA5, RNF114, OSBPL3, UBA52, FABP4, CLDND1, PARP8, UBA5, ARID4A, NEK4, STT3B, SRSF9, RPS15, CNP, ATL3, ARLN, TRPM7, FAM120A, ATP5PF, TPSB2, CXCR4, RNF19A, RPS26, NDUFV3, IFNAR1, SKP1, ATP5MK, HAUS2, POSTN, PRR5L, CASP7, AAMP, CTBP1, CCT5, TNS3, PITPNA, KARS1, TOMM7, MREG, SF3B5, CD84, ATP5F1C, HMCES, USP9X, ZNF250, SMARCC1, UPF2, CTSD, EIF4G2, ADGRL4, KDM4C, SCAMP3, DOK2, HBP1, LCP1, ZNF107, LILRA1, IL2RB, WBP4, HYCC2, TAPBP, CDKN2D, CD52, IPO8, EXOC2, GDAP1, NUFIP2, GET3, MLEC, DOCK8, RBM39, MAN1A1, MCM6, NR1D2, PRPS1, SYNE2, EIF3B, PPP1CC, ASH1L, GNLY, ST13, DNAL4, IFTAP, RSL1D1, MOB1A, BIRC2, GNB2, COL9A2, TOR1A, LUC7L2, ZNF195, COXFA4L3, RNASEL, IWS1, ZNF746, SRGN, RPLP0, SEL1L, SAR1A, TSTD2, TIMCC, SRSF7, HECTD4, RNASE1, NUP42, TMEM71, GALNT1, TSPAN14, CD2, TMEM176A, GLUD1, NCLN, NPLOC4, RPL7A, DAG1, ARPC4, CDC40, DAZAP2, TOX4, RGL2, SAP18, MXD1, FYN, FLNA, CTNNBIP1, C21orf91, AKIRIN2, MT-CO2, MDM2, METTL5, RPL37, MFNG, SF3B1, MSI2, HINT1, TM9SF3, SLC31A1, NUP88, SYNGR1, COX5B, LAT2, COL3A1, LYRM4, ADAM28, SH3BGRL3, PTTG1IP, COPE, CCND2, CISH, PSMA5, HNRNPU, MOSPD3, DDIT4, TRAF6, PRPF6, FIS1, AURKAIP1, SFPQ, RPL12, NCR3, PPARD, YY1, ITM2B, ARPC5, NDUFB6, DBN1, NCKAP1L, NPM1, PDIA3, DYM, SDCBP, CMPK1, FBXW11, CAPZB, DRAM2, MT1X, ACOX1, ZDHHC3, ENSA, TOP2B, GBP3, NCOR1, LCK, EIF3I, ATE1, PRKRIP1, CITED2, RNF38, SPRR1B, HSPA1B, MAPRE2, RASSF2, CWC25, BDP1, REV3L, PCMTD1, MIS18BP1, ARHGEF3, MRPL2, PBXIP1, ZFP36L1, SPIDR, TRIP4, SDCCAG8, FAM204A, LARP7, TNFAIP3, VMP1, AGPAT1, PAK1IP1, AP1G2, P4HA1, RANBP2, NUDT5, GDPD1, DNM1L, GCLC, SUB1, GSTK1, EIF2AK2, FMO5, APOLD1, PLEKHA2, NPRL2, UBE2D3, SNU13, PPIL2, MRPL21, LY6E, ODR4, NDFIP2, C1RL, ZMYM5, RCOR3, SSR2, IL1R1, MTHFD2, LPXN, ANKS3, HSPH1, H2AZ2, DBI, H1-3, HNRNPR, PRRC2B, SELENOK, CREB3L2, CALU, IL1RAP, MIER3, PCF11, GFOD1, NCOR2, TUG1, NUMA1, PAQR8, DCLRE1C, PRR5, TPT1, CDC50A, RPS27, VASH1, KPNA5, CD55, CCDC82, COL4A1, IGFBP5, TGFBR1, HNRNPH1, HM13, RPL18, MBNL2, PHLDA2, BRD7, SLC30A9, APPL1, UBE2A, SPATA33, PSAP, FOS, TMEM59, SNRPB, POLA1, GLYR1, CREB1, LSM3, PAG1, HSPA8, CERS5, ARF6, IL18RAP, RNASEH2C, ZMYM2, CHMP3, SON, HERPUD1, SLC25A11, RPS18, RGCC, CD48, NCAM1, YKT6, SEM1, STAM2, PTPRZ1, FTSJ3, CRBN, TXNIP, HSPA9, SUN1, KANK1, TYROBP, CUL4A, CDIPT, SKIC3, RPS11, RSRC2, IFT140, CPEB3, GADD45B, SAMTOR, UTP15, RPL23, CXCL2, RAC1, DROSHA, CARD19, SYNCRIP, HELB, BCLAF1, HLA-B, PLEKHA3, SLC10A7, SNX6, RPS4Y1, TRIR, TBC1D4, THOC2, DOCK5, CST7, PET100, NR4A1, RFXANK, RPL30, METTL23, ANKRD17, PSMC6, NRIP1, ROMO1, E2F4, ADIRF, PRKAR2A, ATP5MC3, TMEM258, KRT6C, ZCRB1, DCP1A, KLRC2, VSIR, MAEA, POLR2D, SH3BGRL, STAT3, XRN1, NDUFB2, XPNPEP1, CDK12, ATP5F1E, TNFSF12, BIRC3, TBC1D31, PRDX5, NFX1, DDX21, RALGDS, WAC, DNMT3A, QPCT, ZFC3H1, CLTA, CNBP, PDIA4, STK17A, ZNF136, YPEL1, CCT3, GADD45A, SAP30BP, ATP2A3, RPL36, SCP2, XRN2, CARD16, MTRFR, TNIP2, ANXA2, DUSP2, MMS22L, SSR3, JUNB, RIOK1, MAN1A2, CRIM1, MORF4L1, CD69, PIK3CD, MYL12B, FBXO22, PRPF18, MRPL3, DNAJA2, RECQL, TOMM22, MTFR2, TMEM50B, GPAT3, SERP1, DTYMK, KIAA1143, NAA10, MRPL13, VAMP4, MGAT4A, MYH9, CCND1, PPM1B, EFCAB14, GALNT7, SATB1, UQCRC1, TULP4, PRPF31, RASGRP1, FDPS, SIL1, RAB11FIP2, UTP6, COPB2, ANKRD11, GTF2H5, B2M, CD200R1, UQCR11, LSM6, PPIL3, CLU, STX12, RPL11, UBE2O, IL18R1, NOLC1, IFT27, KLHL24, PSMC4, STARD3NL, ADRB2, ITGB8, TRPM2, SETX, CEP164, PGM2L1, WRAP73, MCCC2, GLS, YARS1, TUBA1B, WWC3, COA4, BCL2, PPP1R7, CSDE1, PLP2, SUPT16H, PRDM2, NSA2, TOB1, SLC35B1, ANP32E, DAP3, VDAC1, TGOLN2, MTERF2, HIGD1A, CEP128, SKAP2, PSMD1, SLC25A23, CUL5, SH2B3, TMEM50A, OSBPL8, ARHGAP18, PDE7A, FAM3C, ARAP2, ZMYM4, RHOC, RPS27A, RBM7, ARF1, AHNAK, UBR5, PHB2, LRPAP1, POLR2E, JAKMIP1, PDE4D, MRPL43, SELENOS, RPL15, RPL38, OTULINL, TXK, GOLGB1, GALNT6, RAD18, DDX10, N4BP1, CIAO3, TSEN54, TIMP1, CHD2, SRSF3, TIMELESS, TP53, ATP5MJ, TRIM44, ZFP36, RPS6KB1, LCLAT1, MED1, EZR, DDX17, ABLIM1, RMP64, REL, IRF2BP2, CCDC88A, TNFRSF10B, PPT1, EXOC6, COX5A, CXorf38, SNRPC, PSME1, UBE2H, CBX3, USP9Y, FGD2, CDK11B, RGS1, PELI1, C6orf62, EMP3, UBA6, G3BP2, TOMM20, SLC25A5, TBK1, HSPE1, ANAPC16, AGO4, COX8A, KPNA3, S100A4, MACF1, SCYL2, RBAK, NAT10, RORA, CRTC3, LATS1, MYO5A, SPTY2D1, EIF5A, IRF7, EIF3H, CCDC186, HPGD, GPALPP1, MALSU1, KLHL9, RACK1, BCAP31, LDB2, PARVA, GNB4, GOLM2, ATP5F1D, SERPINB1, SAMSN1, RBPJ, HNRNPK, TATDN1, SUCLG2, SLC25A39, COX7B, MTIF3, ZNF845, THOC1, PSME2, CCDC78, INTS6L, TYMP, PTPN2, STK16, SSNA1, WAPL, TSG101, FOXJ3, PPIG, PSMA7, LASP1, RPL41, PHF11, NIN, CDC42SE2, ITGA11, RBM27, DYNLL2, RNF185, RABAC1, CEP192, TBX21, DCK, PIK3R1, UQCR10, LEMD3, ITGA1, PDGFA, MT2A, C1D, C11orf58, FMOD, MYDGF, RPS6KA3, BOLA3, COXFA4, RPS7, ARHGAP30, CD8A, LTA4H, ATXN2L, YBX1, ZNF33A, ADAMTS1, TIPRL, PTPRE, SPTBN1, NOL9, C5orf63, GRN, RFX2, UTP11, STAMBPL1, PPP1R16B, SUPT6H, GLRX, TFRC, FUBP1, HIPK2, C9orf40, ADAM8, DNAJA1, VPS41, THEMIS, RANBP1, ARID5B, OTUD5, POLR2K, MGP, NDUFB4, ACAP1, DGKZ, XCL1, ST6GAL1, STRN4, EHBP1L1, SAR1B, TRAPPC10, PIK3R6, C8orf33, UBLCP1, ILF2, OAZ1, SPTLC1, PGK1, RTL8C, NOC3L, MAP3K7, IL6ST, GSDMD, PMM1, TAF15, HLA-DRA, CDK6, ARPC2, AMD1, PPP1R15A, IPCEF1, AP2A2, YWHAH, CD3E, PABPC1, MT-ND3, KLHDC3, SOS1, ELOC, MSH6, PIK3CB, TIAL1, SNX3, EEF2K, CASP8AP2, STK32C, PAIP2, GZMA, FBXL4, NONO, RPS9, PPP4R2, RNASEH2B, ALOX5AP, TMEM42, HNRNPH2, MED23, KIFC3, OCIAD1, INPPL1, COX6C, SSBP2, RPF1, PFDN6, TSPO, PLEKHF1, RPL19, NLRC3, ZFYVE1, ZNF354C, LMAN1, MAP4, DDIT3, PITPNC1, GZMH, CDK5RAP1, DHRS7, RPLP2, NCF2, LENG1, LMBRD1, CALR, CSTB, IFT88, FTH1, MCMBP, DNA2, TUBB, XPC, COX7A2, CAPZA2, FAABTP, DUSP10, CCL3, ANKRD49, NPEPPS, APOBR, MTG2, RPL3, UBASH3B, PCNX1, PON2, IST1, SLFN5, INPP5F, TLCD3A, TRABD, ELF1, TOB2, STRAP, BRWD1, ITPR2, MS4A6A, NUP54, PRPF38B, ENO2, FERMT3, GRINA, GUCD1, REV1, OSTM1, TENT2, NOP14, RASA1, CRTAP, CPNE3, ACADVL, FOSB, CMC2, TCF20, LSM10, ARF4, TBCB, ATP5IF1, GZMB, RPS19, RPS3A, CALM3, MBP, OTUB1, GRIPAP1, PDE4B, TMEM248, SNRPD2, GGA2, YWHAE, ZNF470, TANK, RTF2, RMC1, RARS1, IFI27, PINK1, DOCK10, STK10, SHISA5, MRPL54, DYNLL1, ATF7IP, HSBP1, HNRNPA0, PLIN2, CAST, EIF3A, HPS3, CTNNB1
Column: 13073_2024_1320_MOESM6_ESM.xlsx-PDL1-low_PCRvsIPR_diffexpresse-gene_id

Genes (827): RPL9, KGD4, SGK1, SEMA4D, CD63, NDUFB2, DRAP1, RAC2, BANF1, FCER1G, EIF1B, PCM1, RPL10A, PSMB9, AFG3L2, KIAA1143, SIT1, SNRPC, PPP2R5C, LSM6, NHERF1, KRT10, TMEM14B, ACTG1, FNDC3A, SAFB2, HBB, UXT, GNLY, TSPO, PABPC1, RPL36AL, RPS12, IFI35, RORA, PRNP, CSKMT, KARS1, MYADM, SLFN5, H1-10, RBIS, BUD31, ZNF331, SAMSN1, GPI, RPL23, RPL13, TNRC6B, ATXN2L, UBE2D3, UBQLN1, SPTAN1, SP100, SERPINB9, TOMM7, CTSD, UBE2D2, TUBB2A, CCL3L1, HLA-A, UPP1, DNM2, RHOH, DYNLT1, SSR4, ANAPC5, IL32, IFITM3, ICAM1, HNRNPU, PRMT1, PHB1, DEGS1, LCP2, CSNK2B, OCIAD1, ATM, SEPTIN6, LIMD2, EIF1AX, SRGN, IKZF3, RPL5, RPS27A, PRPF40A, SLC25A6, SUPT20H, LMNA, POMP, LGALS3, ATP6V1G1, TUBA1C, JTB, CSTB, A2M, RPS24, RPS6, FDX1, ZBTB1, COPS2, SMARCC1, SLC38A2, MRPL18, SIGIRR, EBAG9, NEU1, RPS7, CSTA, ISCU, CD46, SUMO2, PSMB4, RPL14, YBX1, EIF5, BTF3, RPL38, EGR1, RPS16, HSPA1B, CDKN1A, NSD3, ADGRE5, NXT1, DYNLL1, CDKN1B, RPA3, MTF2, TBC1D10C, FKBP11, RPS26, ADIRF, RPL11, TSPYL1, SPCS1, S100A9, RPS18, COPE, PAFAH1B1, SMAP2, VAMP2, NDUFA11, CMC2, NDUFA10, ANKRD28, RPL24, CD44, VAMP8, RPL15, HSPA5, AFF4, NDUFS5, CITED2, NDUFA5, DDX39A, CCR5, RPS23, PRKAR1A, RPL31, UFC1, SMC5, GRSF1, HNRNPM, SNRPD2, ITM2B, PAK2, SERP1, CD8B, CANX, SSU72, RNF166, SNX6, CCL4, RPL10, TOP1, PPIL4, S100A8, MED30, TMPO, ARID5B, ZCRB1, RPL13A, MUS81, COX7B, RNF145, PAXX, NSMCE4A, PTPN22, SDHD, PRRC2B, TUT4, LEPROTL1, SRSF2, CAPN2, CALM1, XCL1, CALM2, GBP5, USP15, ZRANB2, THOC7, LMO4, SMARCA5, MPC2, ARL4C, BCLAF1, RPL18A, BLOC1S1, C11orf58, DOK2, RFC1, NUCB1, LDLRAD4, AP2M1, RPL27, RACK1, ANXA7, CFDP1, ABCB1, MT-ND5, PRDM1, CST7, IFITM2, XRCC1, MZT2A, ATP5MG, ASCC3, RAD23A, ZNRD2, SSR2, ATP5PD, NAP1L4, ZFP36, ZC3H12A, H2AJ, ENO1, BEST1, ITGB2, RNF213, STK10, RPL7A, PPP1R10, UBE2L6, COPS9, PDIA6, RGS16, NDUFB1, ST13, MDH2, COTL1, ARPC2, PPP6C, ATP5F1C, TMED4, HNRNPAB, PPP1R15A, ODF2L, SEC61B, RPS3A, VDAC1, NIN, CWF19L2, ZFP36L2, PTTG1, FXYD5, AKAP13, RHOC, OPTN, PDCD4, PSENEN, RPL22, PSME1, ZFR, COMMD6, RPL8, GPBP1, RPS10, FGL2, DCAF5, MGP, SETD5, DUSP4, SUMO1, GTF2B, SPEN, CACYBP, RPS9, HSPE1, HEBP2, RPS15, DHX36, CHCHD2, LAMTOR1, RNF19A, SHISA5, EIF3J, PSMB8, FABP5, KLRB1, PRRC2C, ZFAND2A, IRF1, RPS27L, BCL10, CDK11B, CD3E, BHLHE40, S100A10, RNASE1, APOLD1, CDC42SE2, ARL6IP5, SMARCA2, PPP1CA, RPLP1, IER2, MTLN, SPOCK2, VPS26A, TMSB4X, CD3D, CRTAM, HINT1, EIF3K, PTPRC, ARL6IP1, RPS28, SUCLG1, WDR1, MYL12B, PDE4D, RPS14, PARP8, VTI1B, ADCYAP1, RPL41, RPS4X, EEF1A1, FTH1, CBX3, ATP5F1D, SH3BGRL3, STK17B, C19orf53, RALY, RPAIN, POLR3GL, VPS29, TTC3, RASAL3, MPC1, H4C3, TNFAIP3, BCL2A1, SELENOP, FBXO7, KHDRBS1, EIF4E, IL6ST, H1-2, KLRD1, OST4, CYBA, KLRC1, NDUFB4, ARPC3, SYNGR2, RPS13, CD69, DSTN, TMEM170A, MPG, APOBEC3C, RPL27A, ARHGAP18, YWHAE, SPRY1, GAPDH, RAN, SRA1, SAT1, OLA1, RBM39, CTLA4, MT-ATP8, IER3, RGCC, RPSA, CCT4, ANXA6, ABI1, ESD, H2AZ2, RNF6, TPSB2, RPN2, CDK2AP2, TPT1, MT-CO3, SRP14, ACP1, RPL12, IFITM1, EIF3D, PTP4A2, TMSB10, UBE2S, LSM3, PLP2, YME1L1, IDH3G, WDR43, EEF2, MAF, PSME2, ERGIC3, ICOS, N4BP2L2, GMFG, GPX4, CYCS, MT1F, PPP3CA, CKLF, FKBP3, EVL, PTGES3, USP1, SAE1, RPS5, PHPT1, BIN1, ATP6V1F, METAP2, S100A4, ARHGAP30, CALM3, LAMTOR4, ORMDL2, GSTP1, GIMAP7, FOS, KLF9, EIF5B, DNAJB6, RPL23A, PMAIP1, CD52, TMC8, SLC3A2, ODC1, REX1BD, RPL36, MARCHF6, ACTB, UBE2I, LBH, LTAP1, CIB1, POLR1H, TRAM1, DUSP2, HMGN1, SERBP1, GADD45A, PSMB1, MT-ATP6, RBMS1, TAGLN2, MRPS6, THEMIS, MOB1A, TMOD3, METTL23, MT-ND4, DDX6, CD55, TMEM160, MRPL51, VAPA, EIF4G2, UCP2, TALDO1, GUK1, TRIR, SETX, H1-4, LYZ, SPARCL1, ABRACL, AREG, TXNL4A, NOP56, POLR2K, FUS, CASP3, FLII, BUB3, SNRPA, ARPC4, CSNK2A1, MORF4L2, IVNS1ABP, RGS10, WHAMM, FKBP5, DHRS7, CFLAR, PSIP1, BCAP31, RPS25, PSAP, ANP32A, HSPB1, BRD7, NSMCE3, XCL2, NDUFA3, ATP5PO, SELENOH, CDC42SE1, IFI16, CCL5, SERTAD1, CST3, CIRBP, SOCS1, STARD7, LSM5, ACAP2, FAU, COX5B, RPS2, HIKESHI, PSMC5, COX8A, RPS20, GNAS, MT1X, TRA2A, CD53, RGS1, ELF1, ANAPC16, REEP5, CASP8, SHOC2, ITGA4, RPS27, UBC, RPS17, GLRX, GGNBP2, PLAAT4, CD7, PRDX2, TPI1, AIMP1, FUBP1, ATF3, CBLB, CDC37, GPX1, TTC1, TRA2B, SYF2, SP110, RSL1D1, RPS3, DCN, NAE1, YIPF5, NT5C3A, DUSP1, IFNG, PSMA5, OXNAD1, TRMT10C, GABARAPL2, ATP6V0E1, VIM, PPP1R18, PPIA, GZMK, NCOR2, CCL3, SF3B5, HCST, ARID4B, MRPL33, DAD1, SARAF, RPL3, NCOR1, ARPP19, MZT2B, UBA52, LAPTM5, SPRR3, ERH, PSMA3, CHD2, NAMPT, PRDX5, C16orf54, KMT2A, PECAM1, ENO2, PFDN5, VPS28, BBLN, LPIN1, CLU, FBXW2, SCAF11, PPDPF, SON, EZR, RBPJ, OAZ1, WIPF1, ISG15, MT-CYB, RAP1A, AMD1, TPSAB1, NUCB2, NDUFB8, APOD, CCNH, TIGIT, LDHB, MRPS21, DIAPH1, CRBN, IER5, RPL21, HLA-DQB1, CTSA, ARHGAP25, RPLP0, ARF1, GNG5, MT1G, CMPK1, CLDND1, C12orf57, SRRT, SERINC1, SYNE2, SRSF10, HNRNPDL, H2AZ1, PTGER4, CTSS, SOD1, PIK3R1, ERCC1, DENR, LAPTM4A, NOP10, RHEB, HLA-B, RPL32, NME3, PSMA1, DPM1, MAGOH, UBXN1, SELENOF, EIF3E, CKS2, TUBB4B, GIMAP2, DDX17, TUBA1A, ILF3, NDUFB6, PPIE, ZFP36L1, CTNNB1, ERP29, RPS15A, RPS19BP1, MT2A, RESF1, SELENOW, GTF3A, NFKBIZ, TSC22D3, HLA-DPA1, TYROBP, BMAL1, WDR83OS, POLR2E, EMC7, CXCL8, CAMTA1, MT-ND4L, MBNL1, RPL37, PSMA7, RPL35A, ZFAND5, TOB1, CAPNS1, SCAMP2, FOSB, CCDC107, ARHGAP15, SVIP, SNRPD3, PTMA, DNAJC15, LYAR, PPP1CB, IFI6, HERPUD1, USP7, RGS2, NR4A2, TRAPPC2L, DDX5, ID2, ATP5MC3, ROMO1, RPL37A, MT-CO1, EVI2A, RPL18, MTRFR, HLA-F, RPL29, LSM14A, COX4I1, RPL30, SKAP1, FTL, ZRSR2, CCNI, NSD1, CFL1, TZMP1, SFPQ, RPL22L1, FABP4, IFI27, IDI1, RPL28, WASF2, RPL19, RPL26, SCAND1, PSMD8, RPS8, VMP1, NOP53, PYHIN1, CLK1, STOM, CARD16, CCT2, EEF1B2, RPLP2, SLC25A5, THRAP3, ZC3HAV1, CGGBP1, SLK, FNBP1, COX7C, RSRC2, PAF1, AHNAK, CCL4L2, BTG2, JPT1, HSPH1, HLA-DMA, NCKAP1L, PPA1, RPS11, CTSG, RPL39, PNRC1, PRF1, ARLN, NMI, NDUFA8, SF1, ATP5F1E, HNRNPUL1, RPS29, FOXP1, RHOA, AP3S1, SH3GLB1, SPTY2D1, FGFR1OP2, RPS21, RBL2, R3HDM2, EEF1D, PDE4B, TMEM256, RNF7, ANKRD37, NPC2, TNFSF10, CEBPZ, MT-CO2, RPL35, ATP5PF, CD74, RPS19, GZMA, MGAT4A, NDUFB11, PARVG, NACA, PRKDC, CYFIP2, TMF1, BIRC3, MAP1LC3B, COX7A2L
Column: 13073_2024_1320_MOESM6_ESM.xlsx-PDL1-low_PCRvsMPR_diffexpresse-gene_id

Paper: PMC10985969 (part 7 of 12)
